Paper: PMC8019380
Gene lists read by software from the paper's tables and supplementary files (Rummagene). Names were converted to human gene symbols, whatever the organism studied; row order is not kept.

Column: JIR2021-6660379.nxml--Antibody_name
Caption: antibodies that are used for cell surface staining and intracellular staining are listed in **Table 1**  The antibodies used in flow cytometryCD3CD4CD8CD44CD69CD103IFN-γTNF-αIL-2
Genes (6): CD4, CD44, CD69, CD8A, IL2, ITGAE
